Paper: PMC12159002
Source: Rummagene, which extracts columns of genes from supplementary tables. Genes are given as human symbols even where the study used another organism, and not in the table's order.

Column: Table3.xlsx-Table_S1-Gene; Table3.xlsx-Table_S1_1-Gene; DataSheet1.csv--Gene
Genes (21): TPMT, UGT1A1, CYP3A5, CYP2D6, CFTR, RYR1, BCHE, NUDT15, CYP2C19, DPYD, ABCG2, G6PD, F5, IFNL3, CACNA1S, CYP4F2, NAT2, SLCO1B1, CYP2B6, VKORC1, CYP2C9

Column: DataSheet3.csv--Gene_Name
Genes (23): TPMT, CYP4F2, HLA-A, RYR1, NUDT15, DPYD, IFNL3, CYP2C9, HLA-B, CYP3A5, CYP2C19, F5, NAT2, ABCG2, UGT2B17, SLCO1B1, CFTR, CACNA1S, HLA-C, BCHE, VKORC1, G6PD, UGT1A1

Column: Table1.xlsx-Sheet1-Column2
Genes (9): CYP2D6, CYP2C9, CYP2C19, CYP4F2, CYP3A5, TPMT, CYP2B6, SLCO1B1, DPYD
